Paper: PMC7284928
Gene lists read by software from the paper's tables and supplementary files (Rummagene). Names were converted to human gene symbols, whatever the organism studied; row order is not kept.

Column: 1892375.f1.xlsx-30_Genes-geneName
Caption: Supplementary materials were provided for this study (an excel file), including the following worksheets: PPARG_MI_Pathway, 30 Genes, 125 Genes, Mega-analysis, GSEA, and Ref4PPCN  Click here for additional data file
Genes (27): ABCG2, ADIPOQ, ADORA2A, ADTRP, ANGPT1, ANXA1, APOA4, ATP2A2, BDNF, C1QTNF9, CAV1, HMOX1, HSPA1A, HSPB1, MRC1, NOS1, NPY, NR1H2, NRP1, PHB1, PLIN5, POU5F1, SDC1, SFRP2, SNAI1, SOD1, THPO

Column: 1892375.f1.xlsx-125_Genes-geneName
Genes (124): ACADL, ACADM, ACE, ACTA2, ADAMTS4, ADIPOR2, AGER, AGT, AHSG, ALB, ANGPTL3, AQP1, ATP2A2, BCAT2, BGLAP, C1QTNF9, CAV1, CAV2, CCL11, CCL2, CCL3, CCL5, CCN2, CCR7, CD36, COL1A1, COL4A2, CREB1, CRP, CSF1, CSF3, CTSS, CX3CL1, CXCL1, CXCL10, CXCL2, CXCL5, CXCL8, CXCL9, CXCR4, CYBA, CYP11B2, DCN, DIO2, EDN1, ELAVL1, EPHX2, ESRRA, F2RL1, F3, FADS1, FLT4, GCG, GLO1, GPX1, GSK3B, GZMB, HBEGF, HMGB1, ICAM1, IFNG, IGF1R, IGFBP3, IL17A, IL1A, IL1B, IL2, IL33R, IL6, JAG1, KL, LEP, LOX, LPAR3, MAS1, MERTK, MMP12, MMP13, MMP2, MMP3, MMP9, MYD88, NFATC3, NGB, NLRP3, NOS2, NOTCH4, NOX4, NPPB, NR1H3, OLR1, PAPPA, PDGFRA, PDGFRB, PGF, PLAT, PON1, PRL, PTGS2, RAC1, RELA, RETN, RGS5, RHOA, S100B, SCARB1, SELE, SELP, SMAD2, SMAD7, SOD1, TGFB1, THBS1, TLR2, TNF, TNFRSF11B, TNFRSF1B, TNFSF10, TRPC6, TRPV4, TSLP, TWIST1, VEGFC, VIM

Column: 1892375.f1.xlsx-Mega-analysis-Gene_Name; 1892375.f1.xlsx-PPI-Entity2_Name; PPAR2020-1892375.nxml--Gene_name
Genes (9): ACADM, ADIPOR2, ALB, CAV1, MYD88, POU5F1, PPARG, RELA, SOD1

Column: 1892375.f1.xlsx-PPI-Entity1_Name
Genes (7): ALB, CAV1, MYD88, POU5F1, PPARG, RELA, SOD1
